Source: Rummagene, which extracts columns of genes from supplementary tables. Genes are given as human symbols even where the study used another organism, and not in the table's order.

Genes (8): ACKR3 APOBEC3G GAP43 GAPDH NEGR1 NNMT PAK3 TNFRSF19
Column: cancers-14-03538.nxml--Primary_Antibody
Caption: for normalization. The manufacturer of the antibodies used and their dilutions are shown in **Table 1**  Primary antibodyNNMTGAP43Sirt1APOBEC3GCXCR7NEGR1PAK3TROYGAPDHSecondary antibodyGoat anti-rabbit HRP-IgGGoat anti-mouse HRP-IgG

Paper: PMC9316405
